Paper: PMC4972548
Source: Rummagene, which extracts columns of genes from supplementary tables. Genes are given as human symbols even where the study used another organism, and not in the table's order.

Column: mmc2.xlsx-shRNA-Unnamed_1
Caption: MPNST cell lines 8814 (NF1−/−), S462TY (NF1−/−) and STS26T (sporadic MPNST wild-type for NF1; **Supplemental Table 2**)  Supplemental Table 2Table showing that results of shRNAs are similar across MPNST cell lines. MTS reads are shown for 4 MPNST cell lines, for 42 genes
Genes (40): ARHGAP29, ARHGAP6, ARHGDIB, ATP9A, CASP1, CBLB, CDH11, CDH13, COL6A3, CPE, CTSK, DAPK1, DCLK1, DPYSL3, EFEMP1, EN1, ETS2, FBLN1, FBN2, FOXD1, HMCN1, HRH1, KIT, LRP4, MAP3K5, MME, PCDH18, PDGFRA, PLPPR4, PTPRG, PTPRM, RGS3, RNASET2, S100A4, SPRY1, SPRY4, TBX3, TRIB1, TSKU, UBB

Column: mmc1.xlsx-Screen_I_shRNA_list-Unnamed_1
Caption: fold. This library included 3–5 shRNA per gene (a total of 593 individual lentiviruses; **Supplemental Table 1**)  Supplemental Table 1Table showing the complete list of lentiviral shRNAs tested in Screens I and III
Genes (119): ADM, AOC3, APOD, AQP1, ARHGAP29, ARHGAP6, ARHGDIB, ATP9A, BNC1, BNC2, BPTF, CACHD1, CASP1, CBLB, CD36, CD55, CDH11, CDH13, CHST15, CHST2, COL6A2, COL6A3, CPE, CPXM2, CTSK, CTTNBP2, DAPK1, DCLK1, DOCK10, DPYSL3, EFEMP1, EGFR, EN1, ETS2, FBLN1, FBN2, FCGRT, FCHSD2, FGFR1, FOXD1, FOXP1, GFPT2, GNAI1, HAS2, HMCN1, HRH1, HS3ST3A1, IGDCC4, IGFBP3, IRX2, IRX3, ISLR, ITGB5, KCNJ2, KCNK1, KIT, LDB2, LEPR, LOXL1, LRP4, LUM, MAP3K5, MEIS1, MEIS2, MME, MXRA5, NFIA, NFIB, NOG, OSR1, P3H2, PAPSS2, PBX1, PCDH18, PCOLCE2, PDGFRA, PITX2, PLPPR4, PRRX1, PTGES, PTGFRN, PTGS2, PTPRG, PTPRM, RASSF2, RBFOX2, RGS16, RGS3, RNASET2, ROBO1, RORA, S100A4, SETBP1, SLC16A7, SLC1A3, SLC38A1, SOX9, SPRY1, SPRY4, STAMBPL1, STEAP1, STEAP2, STOM, TBC1D4, TBX3, TFPI, THSD4, THY1, TMTC1, TNFRSF21, TRIB1, TSKU, TWIST1, UBB, UNC5B, WNT5A, ZEB1, ZFPM2, ZNF521
